Paper: PMC9299088
Source: Rummagene, which extracts columns of genes from supplementary tables. Genes are given as human symbols even where the study used another organism, and not in the table's order.

Column: Table_4.xlsx-Sheet1-Table_S4_Wayne_diagram_of_four_gene_sets
Caption: shared among all four datasets (G1/G2-DEGs, GSE12606, GSE53000, and GSE53757) ( Figure 7A ; **Table S4**)  Click here for additional data file
Genes (348): AKAP14 PRR15L SLC22A6 ATP12A CALB1 PGF DTL ATP6V1C2 PCP4 PGM5 RAB25 ZNF677 GABRA2 MECOM RPL3L COBLL1 ADGRF1 APOC1 ANGPTL4 VSIG1 CES4A TMEM45A NUF2 PCDH17 RASSF10 RALYL TAC1 CENPM WDR72 HMGCS2 FCER1A NPR3 CXCR4 PLEK SCN3A B3GALT2 KCNJ10 IRX1 BUB1 PCLAF COXFA4L2 FABP6 SLC26A7 NELL1 CAPZA3 NEDD4L ASXL3 MAL STAP1 PCDH9 KCNE1 EMP1 KCNMB2 ASPM TNMD CA9 CARMIL1 CLCN5 MDGA2 ESRRG TGM4 COL4A1 TMEM61 FRAS1 SLC12A1 TFAP2B ALOX5 OXGR1 SLC13A2 CTXN3 CCDC181 QRFPR SLC4A11 PAPPA SLC25A27 CSRNP3 EGFR FREM1 PIK3R2 TMEM116 GPR155 FAM171A1 EPB41L4B COL23A1 NOL3 TMPRSS2 FLRT1 ABCB1 CASR ACP3 EGLN3 FMO5 TPX2 TUBAL3 AHNAK2 TCIM CAPS BMP1 CTXND1 ZNF667 RASL11B CLCA4 MTURN ACHE BMP5 CLDN10 RHOH NPTX2 HEPACAM2 CARS1 PIK3C2G HFE FGF9 UCMA ENAM SAP30 ZNF395 PLIN5 LOXL2 ALDOB RTKN2 SIM2 SCN2A OLFM3 LYZ CLDN8 SPZ1 LOX BIRC5 LRRN2 SCD SLC60A1 DNASE1L3 TCF21 ZC3H7B CD96 C1S SOSTDC1 IRX2 GATA3 CNTN1 OSMR PGBD5 SLC22A13 COL4A4 GABARAPL1 ID4 CLNK NCOA7 XPNPEP2 ENO2 GGT6 TMEM72 RLN1 RAB42 LAS1L LAMA4 ADGRV1 HAPLN1 VWA3A ADRB1 OR2M4 SCIN EFHD1 C16orf89 CD247 ATP6V0A4 SCARB1 HK2 SHISA3 RARRES2 TMEM207 TMEM245 SPIRE2 TDRD1 PTPN22 KLHL14 SLC1A6 INPP5J MUC15 OPRM1 NETO2 LGI4 P2RY1 DAZL HDAC11 KNG1 ESRRB NRK CDS1 CLEC4A SUCNR1 UMOD SHROOM3 EHD2 AQP2 KCNJ6 TREM2 PPM1K TBXT ADM TAGLN3 MED12 SORCS3 TSPAN8 GPAT3 BHLHE41 SEMA6D PRR15 AGTR1 VGLL1 BAMBI AKIRIN2 CLUL1 SLC1A7 PLA2G2E KCNJ1 CPEB3 HOMER2 ENPP3 UNC5D TYRP1 SHMT2 ASB2 SPX OCIAD1 CCDC160 MLF1 DUSP9 ERMP1 ADAMTS7 PLPP4 SOBP CYS1 ERBB4 CLMP COL4A3 GAL3ST1 NOS1 EGF PRTG BMPR1B PRG2 PLCL1 FKBP10 ISG20 SCNN1A COL4A6 MBP DACH1 LPCAT1 APELA NTRK2 SLC5A7 FAM184A ZNF385B S100A2 CEP55 GP2 RNASET2 ERP27 PTBP1 EPS8L1 FABP4 DAOA EHF DPEP1 ARPP21 DLEC1 SVOPL MAGI3 MPPED2 PRIMA1 KLRG2 CNGA1 FAM169A FXYD4 MPP7 MYF5 SEMA5B PRDM16 ELF5 NEGR1 USP44 PSMB10 SLC4A9 UPP2 CYFIP2 PEG3 C3 TFCP2L1 RNF180 RNF150 CLDN16 ZNF425 NPAS3 RHBG SPAG4 SLC28A2 DHDDS IGF2BP2 COX7B ATP6V1G3 TMEM52B DMRT2 SOX11 PPFIA4 GSTM3 MARVELD2 SLC15A2 KCNJ13 UBXN10 PPM1E TRPV6 DIO1 ASPNAT AFM MS4A4A CDH3 CWH43 VEGFA DNASE1 CAPSL CSNK1D KISS1R CCL23 RPS6KA6 GRB14 ANGPTL1 SFRP1 PROM2 TMEM213 RALGPS1 SIX4 P2RX7 VTCN1 DSC3 LRRC41 HILPDA NLE1 NR2E3 FOXC1 TCEAL2 PCSK1N GIP GRIN2D AGR2 HRG

Column: Table_4.xlsx-Sheet1-Unnamed_1
Caption: shared among all four datasets (G1/G2-DEGs, GSE12606, GSE53000, and GSE53757) ( Figure 7A ; **Table S4**)  Click here for additional data file
Genes (1162): SLC14A1 PTPRO ABCA4 TSPAN8 CTSH ACSF2 INPP5J CLCN5 JAK3 H2BC14 FAM111B SLC7A9 FCGR3A RALGPS1 FAM3B CD163 SLC22A13 FOXI1 NETO2 SLC22A8 NFE2L3 C3orf52 ZNF676 EYA4 TMEM61 ANXA3 HOXB5 CD200 ZNF503 CADPS2 SLC16A5 SYT10 EPB41 CGAS L1CAM RIC3 PRDX4 CPNE6 CDC50B THSD7A GAL3ST4 TREM2 KCNJ10 SAMHD1 PCDHB14 FYB2 PCK2 SOSTDC1 TRPV6 TTK CYFIP2 CYP4F3 CYP24A1 C2orf15 FERMT3 DNER RDH10 ERBB4 IRF6 KCNJ13 TBXAS1 FGF11 HOMER1 NAALADL2 TREH CDC6 HPD WDR76 DMRT2 TMEM178A NAPEPLD PGF ESCO2 ATP6V0A4 FAM169A GPAT3 GULP1 NUAK2 SMIM24 AQP2 PLAAT2 SLC1A3 LIPA ATP12A SUCLG1 AP1M2 IL2RA KNG1 PDK1 ANO2 CENPI CYP4F2 WT1 PLK1 ARHGAP24 ZDHHC15 CAV1 SCNN1G GRAMD4 TPX2 PTPRD MKI67 SUSD2 TFAP2A SLC2A14 TACSTD2 SLC2A5 GGT6 MYBL1 KLK6 NPNT MYO7B PRTG DCN MAGI3 ABCA8 SLC30A2 HSD11B2 STAMBPL1 RHOBTB3 WNK3 FPR3 TFCP2L1 SLC6A19 PDGFRA PROC HECW1 SLC4A11 MT1F PLXDC1 SSPN SLC22A7 CYRIA ABCG1 SCARB1 NTRK2 FCAMR SLC9A9 KLHL13 ACAA1 DPEP1 OGDHL GAS2L3 ATRNL1 B4GALNT2 ADA CDH2 EXPH5 ESRRG PLPPR1 IKBIP SLC36A2 BTN3A2 USP2 VAT1L TMEM45B HADH PIK3CG ARL4D HECW2 MT1H KIF20B BCAM EMX1 PROM2 APBB1IP HOXD8 ADTRP GPD1L LNX1 SLC14A2 PLXND1 PCSK6 XPNPEP2 SIM2 KL CXCL10 PXK SCIN COL4A1 FHOD3 PLA2G4F PRF1 MUC15 HAVCR2 LAD1 TICRR RECQL CLEC2D PCDHB8 GPR141 GPX2 PDIA5 DDB2 KRT7 FRRS1 DAO PROX1 HSPB8 ABLIM3 TLCD3A LRRC19 PIEZO2 EPHX2 PKHD1 KCNE4 TDRD1 RNF152 TGM2 TNFAIP3 EHF CLUL1 APOC1 MTHFD2 RFLNB CYP2B6 TGFBI VEPH1 CES4A CCNE2 SLC7A13 LILRB4 GCM1 ABCB1 KIF20A SLC2A12 NEK6 FOLR1 MUC1 SLC13A2 NCAPG COXFA4L2 SMIM5 ALDH1A2 NPTX2 CD36 TNFRSF9 PLG THEMIS2 ELMO1 SHOC1 ITGA4 WLS VSIG1 FCER1G DIPK2B TYRP1 SCD5 SVOPL SLIT2 FAM151A LAMA4 PTPN22 LAPTM5 GGH NPHS1 IGFBP2 NPY5R TMPRSS4 WNK1 TMSB10 SLFN13 QRFPR AQP9 CXCR4 DUSP9 MT1E TBX3 LHX1 YEATS2 ARHGDIB CD27 CACNA2D2 S100A2 SPTBN2 LIX1 ITK AFM ENPP3 VWCE SERPINB9 DOCK10 ACOT11 IDO1 GPC3 CYP4A22 VGLL1 C16orf89 CGN RANBP3L SLAMF8 FSTL1 NLGN1 RASA3 TLR3 ITGB2 NPHS2 VEGFA QPRT SLC9A4 ARL4C CD2 GCNT4 CKAP2 DEGS1 PIGR FGF1 ALDOC TMC4 LOXL2 PCCB HRH2 B4GALNT3 CD300A FUT6 CR2 COBLL1 ERO1A NCKAP1L GP2 TRIB3 CYP17A1 TLR7 DLGAP5 RERGL MTURN CTXN3 PRSS8 RASSF5 GPR65 COL1A1 MS4A4A EFHD1 SCNN1A HPCAL1 CDCA2 LRRN2 PTPRE HS6ST1 ZNF804B PVALB ACP3 PYHIN1 PCDHB9 IKZF3 PSAT1 CLMN PROM1 WNK4 PTGS2 IFI16 GRB14 HAO2 OVOL1 PNPLA3 MNS1 CCSER1 PAPPA KLHL6 SLC44A4 CD84 PXDN APOLD1 NNT SEZ6L2 DDIT4 NT5DC3 CACNA2D3 SNX33 ATP6V1C2 P2RY8 PEPD PYCARD CDK1 HOXA2 PTHLH CEMIP2 PDLIM1 GPHN STAP1 HDHD3 PAH PARVG CEP170 APLN IPMK CADM4 SHMT2 CGNL1 SLC38A11 GSTM3 APOBEC3G RNF43 C1QB SLC7A11 CKAP2L SLAMF7 CDKN3 DDC NDRG2 SCIMP LGI4 ST14 KCNJ1 TYMS PRR11 ADH1B POSTN SFRP1 GLDC DIPK2A PRR15L PLXNB1 BTN3A1 CA10 TRPA1 HSF4 MCTP2 KCNJ15 KIT GABRA2 SH3GL2 APOL1 LAMC2 RRM2 CHGB CCND1 ABCA6 SULF1 PAQR5 FBP1 SLA TRPM6 RNF125 NAPSA BUB1 ENPP1 CDKL2 SUSD1 WFDC2 PDE8B MAP3K15 GJC1 SUSD4 CHL1 PRR15 CD109 NMI CXCL9 EDA2R DTL DNASE1 ERMP1 HAPLN1 PCDHB11 HOXB8 MRAP2 SPARCL1 SEL1L3 ARRDC2 ACKR3 C1QA CLNK PAG1 STK33 PDGFD KLK7 SLC7A8 PDP2 SLC9A3 BTK PACRG CENPK SLC60A1 PPP1R3B MYO1F FN1 PROZ UNC5CL TYROBP COLGALT1 ALB SELENBP1 SLC48A1 SHISA3 PHYHD1 IYD TMEM72 DEPP1 ALDH8A1 HS6ST2 RGS5 SLC22A12 RPS6KA6 CRIPTO MCCD1 MCAM ADM HK2 HYKK AOAH SACK1B ARHGAP42 AXL STRA6 FHIT RHOH FABP6 CALCRL CCDC198 ASPM PPP1R3C SLFN11 VTCN1 BIN2 CA9 MPPED2 SLC6A3 GMFG LAIR1 DGKD OXGR1 HOXD10 PBX1 EGF PDHA1 ERP27 CCDC102B VSIG4 ARHGAP15 CLIC2 VWA5B1 SNX10 UNC5B MOXD1 SMPDL3A SLC17A4 TSPAN7 SLC26A7 SLCO2B1 PRELID2 P2RX7 FAP PLIN2 CLIC5 SLC4A1 SLC38A3 ADAMDEC1 SLC22A6 APOBEC3B NAP1L2 CD3E TRIM59 SLC47A2 FCGR2A MAPK4 ARNT2 FRAS1 FSTL4 TLR2 PTGER3 ILDR1 BTN3A3 PSMB8 C5orf46 CLCNKA MAPK10 TENM1 HEY1 MBOAT2 MYC MYOF GIMAP2 NHERF4 RGN ACADSB ABCA1 CD96 CD68 ESM1 PLPP4 PTPN3 PBK ST6GALNAC2 PLEKHB1 TIMP1 CYBB CIB4 CXCL11 SLFN12L MAL2 NECAB1 SAT2 BMP7 MYO3B PFN2 ESRRB NDC80 TGFA PTPRC ARMH4 PLCG2 RASD1 CENPF NOS1 ATP6V1G3 EPCAM CORO1A RNF180 CDH16 KCTD1 ZNF395 CDCA7L MMP9 PPP1R1A TMEM52B ITGAX ATAD2 CALB1 ITGAL CCDC148 CA8 C3 NELL1 MS4A6A NR0B2 SLC16A1 LYPD6B EPB41L5 PLXNC1 RBM11 DLL4 SLC39A14 MPP7 CD180 KLHL3 CCL18 SH3PXD2B TBC1D4 GZMK C1QC ASF1B BPHL PCK1 ANXA4 KCNE3 MARVELD2 SDS NEDD4L CLDN10 SLC5A3 FMO4 POFUT4 ADGRV1 RNASE6 PLK2 NNMT TRPV5 LIPH SMC4 SLC23A1 SCNN1B PCDH9 UPP2 HTATIP2 LPCAT1 ACY1 TNFSF13B PIPOX SORD SHROOM3 ESRP2 ADGRF1 CD3G PMEPA1 GATA3 CDH13 SORT1 TRPM3 LMO3 DEFB1 CNKSR1 ATP6V0D2 HOXA7 ST8SIA4 BUB1B SLC16A7 RAC2 SLC9A2 EGFR CTSS PFKFB2 PLAC8 ATAD5 CFAP221 LY96 SLC41A2 PNCK RNF150 UGT3A1 GLIPR1 BLNK SLC52A3 SGK2 C1orf210 SUCNR1 PCP4 ADGRE2 HCK SCD CEACAM1 CAB39L CIP2A COL8A1 NTN4 C3AR1 OSMR TOX3 PREX2 BST2 EMX2 BDH1 PRDM16 PNPLA1 SCN7A LDHB FFAR4 VNN2 ANGPT2 GBP2 ENO2 FGFR2 NUF2 SPAG4 NCK1 FRMD7 CDH9 SEMA5B GPR34 KDR AGR2 SERPINE1 CLCNKB ERBB2 KITLG EBF2 STK32A CLEC2B DNAH11 TCIM TMEM45A NR3C2 HOGA1 KCNK9 STC2 SELPLG PTH1R VWF BSND EIF4EBP1 PFKP BIRC3 HILPDA ADHFE1 CYP4A11 SLC26A4 MMP1 OVCH2 TMEM25 DUSP10 CXCL13 CPAMD8 ALDH4A1 DIAPH2 ANOS1 PLLP LGALS1 EVI2B PFKFB4 MAP3K7CL CP KIF13B RGCC MELK SLC15A4 UGT8 INPP5D ANK2 HRG SEMA3B ENPP6 TSPAN33 HOXB3 HPGD CNTN3 GJA1 CAVIN3 MT1G SLC2A1 DCDC2 NFASC CENPE NSUN7 CD86 LAMB4 PAQR7 CCNA2 TPD52L1 CWH43 HOXB9 ALAD SIGLEC10 DCXR BMPR1B LRRN1 TAP1 LYZ NCF2 MCUB CRHBP LARGE2 IKZF1 RIMKLA OR2T11 NIPAL1 ANGPTL4 ENAM PLVAP CPA3 FREM2 H3C2 HIGD1A FMN2 ZDHHC2 GMPR HOXB6 CCDC88A ARHGEF38 TRAT1 CKB CENPU BHLHE41 KIF11 SLC5A2 NTNG1 BRIP1 CCL20 NRP2 FAM171A1 CASR SLC15A2 MNDA TMEM252 KCNK3 DIO1 IL33R EPCIP ZNF248 MTNR1A DOCK2 DACH1 ELF5 HMGCS2 SPON2 ADH6 HSPA2 TNNT2 CLDN19 SCRN1 SLC6A16 LLGL2 FOXM1 PDE7B MYO3A ANLN ANK3 MSR1 GPM6B CSPG4 DPP6 FN3K PBLD CMYA5 GIT2 SLC16A10 CSF1R PLA2R1 ENTPD1 CLDN16 SKA3 RGS1 PLAU SULT1C2 OXCT1 MAL RHBG PRLR CFAP43 MAGI2 TM6SF1 CERKL ATP1A1 LHFPL2 CYP2J2 CPN2 NUSAP1 C7 HSD3B7 FANCI AIF1L CCDC181 C1orf116 ACAN PLA2G7 LDHD DYSF ASS1 ZNF385B ASB15 ADSS1 IGFBP3 GAPT RIMBP2 TMEM174 PAPPA2 PPARGC1A SAMD12 PLCL1 ABCC3 NKG7 LY86 CDH3 CHST15 EHD2 ANGPTL1 KLK1 ELMOD1 RAP1GAP H1-0 PRC1 GGTA1 CDON FREM1 TMEM91 OLFML2B LILRB1 SLAMF6 ABAT FABP7 SLC4A9 EZH2 HAUS6 COL5A2 ETNK2 OR51E1 SERPINA5 TMEM140 MCOLN3 THRB ACLY TM7SF2 MYH10 BAZ1A RAB25 GABARAPL1 DIRAS2 SLC12A3 NEIL3 AHNAK2 GZMA COL15A1 ADH1A NRK ARHGAP25 GRHL2 ACTG2 CTH TOP2A IL2RB SCN2A CGREF1 PYGL LOX HMOX1 CD48 FXYD4 PCDH17 H3C11 CD37 EPHA3 PREX1 FERMT1 IL10RA RALYL CASZ1 PIP5K1B ARHGAP11A PDE1A SEMA6A TNFAIP6 FBLN5 DCLK1 ADGRL4 PCLAF RNASET2 SPAG5 NOL3 PRAME CDK18 BRINP3 SACS PHGDH ANO5 CCL5 ALDH6A1 BARX2 GIMAP4 PLOD2 PRODH2 STRIP2 CHDH GRIK3 FKBP10 TUBB2B RASSF2 NXPH2 ARHGAP11B ICAM1 SLC25A4 CD53 PLCXD3 PLAG1 H3C10 NR1I3 FMO5 TCF21 IGF2BP2 OAS2 ACKR2 PTPN13 RHCG CASP1 CCNB2 TGFB1 PARM1 KIF18A MET PLAT LRRC2 SLC2A3 SLC34A1 C1orf162 HEPACAM2 ALDOB SEMA6D AZGP1 CEL ABCA12 TMEM207 CD4 GBP5 VSNL1 GPRC5A ADAP2 IGSF6 KCNIP1 SPX CEP55 BSPRY SLC12A1 HYAL1 FLT1 PIK3C2G REEP6 FGF9 SYT1 MSC SFXN2 RAPGEF3 PHKA2 EPB41L4B UHRF1 KIF2A CMTM4 TNFRSF10B PLEK ECRG4 GRIK5 CLSTN2 GRAMD1C CNTN1 CD70 TRIM2 VCAN ACSM3 CKMT2 EGLN3 TFAP2B UPK1B F11 AGMAT LGI2 MIOX CHST11 LCP2 UBD CYP27B1 PLCD4 FAS FER1L6 IGSF11 MAN1C1 APOBEC3C ATP6V1B1 TMEM116 SLC13A3 ERVMER34-1 PSMB9 SLC1A4 UMOD KCNJ2 RAD51AP1 SIM1 ZNF267 DOC2A ALX1 EVI2A ANXA9 ITGA5 KCNMB2 ACOX2 FUT3 GALNT3 SELE CLDN8 MT1X BRCA2 WDR72 KLHL14 ADH1C SCTR MECOM FYB1 ASPDH KCNMA1 GAL3ST1 PRKAR2B ALOX5 PLA1A PROS1 PRDM1 G6PC1 CALU PCDHB10 SUGCT PNMA2 ZNF320 BICDL1 HAVCR1 MMP16 VIM LCP1

Column: Table_4.xlsx-Sheet1-Unnamed_3
Caption: shared among all four datasets (G1/G2-DEGs, GSE12606, GSE53000, and GSE53757) ( Figure 7A ; **Table S4**)  Click here for additional data file
Genes (418): GPAT3 FUT6 PI3 AGMAT PLS1 TLL1 RGL1 KIAA1549 PCK1 TSPYL1 ARHGAP24 NTN4 SPRING1 SHISA9 PCYOX1 TMTC1 RGS5 APOLD1 CLMB ENPP4 PTER HUNK SOX6 MACC1 ITPKA SPINK1 STXBP1 ANKS4B PTPRB HHLA2 TNFRSF19 MMP24 FAT4 MGARP PTGER3 LARGE2 MAP7 F2RL1 CA2 ACAD11 PGAP4 IQGAP2 ATP11A ACMSD HP KDR SLC1A1 ANK3 ZNF366 GJB1 MMP9 RDX HSPA4L TLR3 PKLR PBLD GFPT2 SLC6A19 PAEP SLCO2A1 FRMD3 C1QL1 IL20RB SLC27A2 SLC22A12 SNX29 RARRES1 GALNT15 SLPI DMGDH MZB1 ASRGL1 SRPX2 DENND4C MIOX ATP7B MYL3 SLC22A6 TBC1D14 EFNA5 RTL6 KLHL11 EPB41L4A TMEM171 EVC LIFR SLC5A1 DENND11 SLC3A1 HSPG2 PCDHGB7 PCDHGC3 CALCRL ZBED6 SPIRE1 SFN LRBA SLC44A3 FGL2 BTNL9 CAVIN2 AR ALDH1L1 AMOT TMEM200A ITGB8 MT2A UGT1A9 LGR4 BBOX1 LRP2 CLTRN NEBL SLC16A4 ASAP2 FRAS1 SYCE1L TRIM54 SORL1 CDKL2 A1CF NPR3 ACADSB KL AKAP12 ZSWIM5 KLHL32 MFAP3L PDGFD SLC16A12 CXCL13 HOOK1 IRF6 GDF6 RHPN2 RASEF MT1X KLHDC7A ALDOB PDK4 SOCS1 TMEM174 UTP14C KCNJ3 GPRC5A ENAM CNOT1 ACO2 DSG2 SULT1C4 MASP1 GATM LIN7A PTPRH VIL1 SMIM24 WLS BKGD AGTR1 OCLN EDNRB CRY2 KIAA1671 FREM2 EHHADH GPRASP2 GLYATL1 SLC6A18 IMPA2 OSBPL1A TSPAN12 CYP2J2 SELENOP ANGPTL8 HAO2 RCAN2 ENPEP TOX3 ALDH6A1 SEC24C ACADL ACADM UGT2B7 CLEC18B HNF4G KLF11 USP37 SPATA18 GTF2I DDAH1 BCL2 SAA2-SAA4 TIMP3 CMBL UCHL1 SLC10A2 MAOB FLT1 SGPP2 SLC17A3 SLC17A4 ABCB1 PRAME ENPP2 TMEM150C AQP1 G6PC1 KCNJ16 CLCN5 CYP4A11 SLC13A1 TGFBR2 ITGA6 AFF3 RRAGD INSYN2B FBXL5 DDIT4L ACER2 SORBS2 PAH UBE2C KLF10 SMTNL2 PKHD1 TMCC3 FBXL16 VWF CDHR2 CRABP2 FZD5 SAA1 MFAP3 SLC17A1 FLRT3 SLC22A2 KSR1 ZNF704 PATJ AIF1L ABCC4 DDC SLC47A1 TLN2 SEMA3D C5orf46 CPNE7 HNF1A SLC2A2 ARHGAP42 SLC5A10 TMEM72 CUBN DMRTA1 RIMKLA HAVCR1 PABPC4L CPA3 GLYAT CYFIP2 CYS1 AGXT2 PGCKA1 GIPC2 HLF CIT PLCB1 PTPN3 FMO1 SLC5A12 SLC38A5 KCNJ15 LRRC19 CHDH SLC7A9 TFEC TPPP CLDN10 OGDHL TEK ARHGEF37 PLG MRC1 GSTA2 TUB PNMA2 ENPP5 TMEM38B PTH2R CLDN2 PEG10 C1orf210 ADCY5 ABCG2 CLIC5 FMO2 NR3C2 LRRK2 IL17RD ZNF189 WDR72 SALL1 ZNF770 PODXL CHST9 CYP4A22 HRH2 HMGCS2 IL6 EPHA4 PLEKHA7 SCGN CA4 SLC40A1 ALDH3A2 RAB11FIP1 TM7SF3 LPCAT3 SYT9 FAM110C EIF3L ACAT1 CCN5 SOWAHC GDA RAB19 IGFBP1 UGT3A1 FHIP1A TAL2 CAT TMTC2 PDZK1 SLC6A3 STK32B CLIC4 PLPP3 FOSB SNX30 GABRB3 ELOVL7 HIPK2 CDS1 ANKRD33B AMOTL1 DIRAS2 TRPM3 TMEM252 SLC22A11 ACE2 NICOL1 F2 MOB3B ERICH5 ALDH8A1 L2HGDH GPC6 PPP1R1A PHYHIPL CCNG1 SOWAHB MGAM CYP7B1 NAPSA METTL24 TINAG RAB3IP PRKAA2 SAA2 ANXA13 KRT19 SOSTDC1 TMEM245 QRFPR DPP4 AOX1 MAML2 TNS1 MYO9A EMX2 CCND1 EMCN PAIP2B PRUNE2 LBP MAPT NAT8 ACSL1 GHR REN SLC5A8 SLC6A13 PCCA AVPR1B PAQR5 KHK GAREM1 SERINC1 SMCR8 PKP3 TMEM125 SLCO4C1 TNFAIP6 PANK1 TNNT1 CRIM1 SLC4A4 S1PR1 LNX2 TRHDE NCR3LG1 NNT SLC16A9 ACAA2 UGT2A3 BHMT TOM1L1 PPARGC1A

Column: Table_3.xlsx-b301c43e-ab22-11ec-8b84-0242ac1-Table_S3_Univariate_analysis_about_DEGs
Caption: . The results of KM survival analysis for the 438 DEGs are shown in **Table S3**  Click here for additional data file
Genes (438): PODXL SLC7A9 ITPKA FLT1 PTH2R VWF LGR4 HLF LIFR FREM2 ACADM SMCR8 RASEF NAPSA FBXL16 MME TMCC3 SLC6A19 KSR1 ACO2 NTN4 EPB41L4A IQGAP2 UTP14C EGFR KLHL32 TLR3 GTF2I INSYN2B SLC6A13 ZNF704 PDGFD PCCA ALDH6A1 PCK1 MGAM TMEM125 UGT1A9 PLS1 GAREM1 PGAP4 IRF6 WDR72 ARHGAP24 SLC10A2 IGFBP1 CLDN10 KIAA1671 SAA1 SLC38A5 FAT4 TEK GALNT15 ALDOB TUB TMEM252 HNF1A SOSTDC1 CXCL13 RCAN2 DSG2 RGL1 UGT2A3 AMOT SLC44A3 SLC47A1 SOWAHB CDKL2 NAT8 DDAH1 PLEKHA7 CLEC18B FOSB AOX1 NEBL PABPC4L FHIP1A KDR HSPG2 IL6 GPRASP2 ELOVL7 SYT9 SLC6A3 MFAP3 PNMA2 CYP4A22 EDNRB GPC6 GHR GSTA2 CMBL PKLR PLPP3 SLCO2A1 CD36 DDIT4L SOWAHC PKP3 SLC6A18 ARHGAP42 FBXL5 RRAGD SULT1C4 SLC16A9 CALCRL KLHDC7A TRHDE SPIRE1 PATJ TSPAN12 ANKS4B ADCY5 KRT19 TMEM72 AFF3 MIOX TMEM38B SPATA18 TNS1 MAP7 GABRB3 FGL2 MYL3 RAB3IP ATP11A MMP9 C1QL1 BCL2 BHMT BTNL9 MRC1 MT1X KHK MGARP EPHA4 PTER ZNF770 PIGR FUT6 ACAA2 NNT SLC1A1 PI3 TMEM200A ALDH8A1 SEMA3D HNF4G SORBS2 KCNJ15 SOX6 MZB1 MYO9A LIN7A PKHD1 CRABP2 ZBED6 SORL1 SFN MAOB SYCE1L PBLD ALDH1L1 EVC PLG TMEM150C CLMB PTPN3 DMRTA1 VCAM1 DPP4 RHPN2 SPX SALL1 SLC2A2 TGFBR2 DCDC2 CAVIN2 TAL2 ENPP2 PPP1R1A SPON1 PDZK1 EHHADH CA4 CLCN5 PTGER3 KIAA1549 APOLD1 PGCKA1 ANGPTL8 RAB11FIP1 PHYHIPL REN ACADSB CYP7B1 ADGRG6 UGT2B7 ACAT1 ANK3 CHDH AQP1 GLYAT PAQR5 AGTR1 TSPYL1 GDF6 HAVCR1 USP37 ZNF189 ACADL TPPP ACE2 TBC1D14 SOCS1 LPCAT3 NR3C2 SRPX2 SMTNL2 ABCC4 SLC17A3 RAB19 GLYATL1 SPINK1 PAEP CLDN2 SLC27A2 ATP7B ZSWIM5 MMP24 SLC5A10 PAIP2B GPRC5A CCNG1 PAH EFNA5 CYP2J2 SLC22A12 TFEC VIL1 CHST9 GJB1 EIF3L PLCB1 UBE2C GPR15LG CUBN PDK4 RIMKLA STK32B CIT ENPEP KCNJ16 TLN2 ENPP4 CLIC5 PRUNE2 ACSL1 CPA3 SAA2-SAA4 PCDHGC3 ABCG2 KBTBD11 TLL1 AR SLCO4C1 KL DDC G6PC1 LRRK2 SLC3A1 IMPA2 LRBA MAML2 LRP2 TOM1L1 KLF11 TM7SF3 ALDH3A2 F2RL1 HSPA4L TNFRSF19 KCNJ3 AGMAT CAT PCYOX1 ENPP5 CCN5 TMEM174 HHLA2 ACAD11 PRKAA2 DENND11 SLC22A6 ITGB8 HMGCS2 STXBP1 SHISA9 DIRAS2 SLC16A4 SAA2 ERICH5 AMOTL1 CDS1 AIF1L GIPC2 FMO1 SLC26A9 FGA SCGN PEG10 SPRING1 AVPR1B FRMD3 C5orf46 SLC5A1 ALPL DENND4C ACSM2B RTL6 SLC22A2 CA2 SELENOP TRIM54 ASRGL1 MAPT GPAT3 C1orf210 CPNE7 UGT1A6 TMTC1 SNX29 SLC4A4 LARGE2 MFAP3L SLC13A1 SERINC1 RGS5 GFPT2 TMTC2 MOB3B METTL24 CYFIP2 FAM110C KLHL11 HIPK2 L2HGDH PTPRB GSTA1 ASAP2 SLC5A8 OCLN NICOL1 LNX2 HAO2 LRRC19 SNX30 LBP MACC1 AKAP12 WLS BBOX1 IL20RB SST FMO2 TMEM245 FRAS1 F2 RARRES1 IL17RD HUNK KLF10 PCDHGB7 ACER2 ABCB1 SMIM24 TNNT1 FZD5 TMEM171 PANK1 EMCN CLIC4 PTPRH A1CF TINAG MT2A CNOT1 CYS1 SLC17A1 UCHL1 SLC22A11 LYZ CLTRN ANKRD33B ARHGEF37 SLC5A12 SLC17A4 FABP4 CCND1 RDX SLC40A1 CDHR2 DMGDH TOX3 SGPP2 ACMSD OGDHL QRFPR PRAME SEC24C AGXT2 CRIM1 FLRT3 TIMP3 SLPI CRY2 GATM TNFAIP6 SLC16A12 ITGA6 HOOK1 MASP1 ZNF366 PPARGC1A ANXA13 S1PR1 HRH2 HP NCR3LG1 UGT3A1 GDA ENAM EMX2 CYP4A11 TRPM3 NPR3 OSBPL1A BKGD
